Source: Rummagene, which extracts columns of genes from supplementary tables. Genes are given as human symbols even where the study used another organism, and not in the table's order.

Genes (266): ABCA2, ABCC5, ABCD3, ABR, ADAMTSL5, ADGRG6, AGPAT2, AKAP11, ALOX5, AMDHD2, ANKRD13B, AP4E1, ARRDC1, ARRDC2, ARRDC4, ASH1L, ASPNAT, ASPSCR1, BAIAP2, BBLN, BCDIN3D, BCKDK, BCL2L11, BCL7C, BICD2, BRAF, BTBD2, C14orf132, C1QL4, C21orf91, C5, C8orf82, CACTIN, CALB2, CBX2, CBX7, CCNG2, CDCA4, CDK17, CEP131, CEP170B, CHIC2, CHRAC1, CHST12, CHST14, CKB, CLP1, CLUH, CMTM7, CNNM4, CPNE8, CPSF1, CYP1B1, CYP4F11, DAPK1, DCAF10, DCTN1, DEDD2, DENND4A, DGKZ, DIPK2A, DMXL1, DPF1, DPYD, DPYSL3, DRAP1, DUSP28, DUSP5, DUSP6, EEIG1, EFNA3, EFR3A, EGR1, EHD1, ELK4, ERCC6L2, ERF, ERICH1, EXOC3, EXOC6, FAM20C, FANCA, FBXL6, FBXL8, FOXD1, FRS3, GALNT11, GBX2, GGPS1, GLI1, GM2A, GOLT1A, GPC1, GTPBP10, GUCD1, GUK1, HECTD2, HES1, HIP1R, HIVEP1, HROB, HS6ST1, HSPB1, HYAL2, IFT88, IGFBP1, IL1R1, INF2, ING2, IPO13, ISL2, ISOC2, JARID2, JRK, KHK, KIF22, KLF11, KLF12, KLF16, KRAS, LBH, LCLAT1, LCOR, LINGO1, LRFN4, LRRC37A3, LRWD1, LSS, MAP2, MAP3K1, MAPK1IP1L, MAPT, MBLAC2, MCM7, MED9, METRN, MEX3B, MIB2, MICA, MKI67, MOSPD2, MRPS2, MYO9A, NAB2, NCOA2, NECAB3, NELFB, NEURL1B, NFATC1, NHERF2, NHS, NOD1, NOP53, NOSIP, NR1D2, NRARP, NTN1, NUMBL, ORAI1, PAFAH1B3, PALD1, PANK4, PAQR4, PARP14, PDCD2L, PDLIM7, PDP1, PEX13, PHETA1, PHF13, PHRF1, PIMREG, PKMYT1, PLA2G15, PLAUR, PLCB4, PLCD1, PLD2, PMPCA, PNKD, POC1A, PODXL, POLG, PPARGC1B, PPP1R3E, PPP1R3F, PPP3CB, PRKAA1, PRKAR2B, PTCH1, PTGES2, PWWP2B, RAB11FIP4, RAB40C, RAPGEF6, RASGEF1A, RASSF7, RBM38, RFESD, RFX3, RGL2, RHOT2, RIN1, RNF168, SCO2, SDC4, SDHAF1, SH3GLB2, SHROOM1, SIN3B, SIX1, SKIL, SLC17A7, SLC25A28, SLC30A6, SMARCD2, SNAI1, SNAPC2, SNX16, SNX33, SOCS4, SOWAHC, SP4, SPAG7, SPRY2, SPRYD4, SPTBN4, STK10, STX4, SULT2B1, SVEP1, SYP, TBL3, TBX2, TCF3, TGFB1, TIGD2, TLCD4, TLNRD1, TMT1B, TNFAIP3, TNFRSF11A, TRAPPC6B, TRIB1, UBE2W, UBL3, UBXN1, UBXN2B, ULBP1, UMAD1, VAV2, VPS13B, VPS13C, WDR55, WWC3, YPEL2, ZBTB34, ZC2HC1A, ZFP36, ZFYVE16, ZFYVE27, ZMIZ2, ZMYM4, ZNF331, ZNF638, ZNF800
Column: JCMM-23-6193-s003.xlsx-Sheet1-Table_S7_List_of_the_275_overlap_genes
Caption: genes are bound by EGR1, with 193 up‐regulated and 82 down‐regulated (Figure 4C) (Table **S7**)  Click here for additional data file

Genes (2068): A4GALT, AACS, AAMP, AASDH, ABCA12, ABCA2, ABCB1, ABCB9, ABCC5, ABCD3, ABHD11, ABHD16B, ABHD17A, ABLIM1, ABLIM3, ABR, ABTB1, ACAA1, ACAD11, ACAP3, ACD, ACER2, ACER3, ACHE, ACOT7, ACSS1, ACSS2, ACTR5, ADA, ADAM23, ADAMTS7, ADAMTSL5, ADAP1, ADCY1, ADD2, ADGRB2, ADGRE1, ADGRF4, ADGRG2, ADGRG6, ADI1, ADISSP, ADM5, ADPRS, ADRA1D, ADRA2C, ADSS1, AFAP1L1, AFG2B, AGER, AGFG2, AGL, AGMO, AGPAT2, AGTRAP, AHDC1, AHSA1, AK5, AKAP11, AKT1, ALDH1A3, ALDH1L2, ALDH4A1, ALG9, ALKBH7, ALOX5, ALPK2, ALS2CL, AMDHD2, AMMECR1, AMPD2, AMPD3, ANGEL2, ANGPTL4, ANKRD13B, ANKRD13D, ANKRD2, ANKRD24, ANKRD30A, ANKRD39, ANKRD9, ANO5, ANXA6, AP4E1, AP5Z1, APBA2, APLF, APOE, APOH, APOL1, APPBP2, ARHGAP1, ARHGAP22, ARHGAP24, ARHGAP27, ARHGAP42, ARHGDIB, ARHGDIG, ARHGEF10L, ARHGEF16, ARID2, ARID5A, ARID5B, ARL13B, ARL14, ARL4C, ARL4D, ARL5B, ARMC5, ARMC9, ARPC5L, ARRDC1, ARRDC2, ARRDC3, ARRDC4, ASAP3, ASF1A, ASF1B, ASH1L, ASIC1, ASPHD1, ASPNAT, ASPSCR1, ASXL2, ATAD2B, ATAD3A, ATAT1, ATF6B, ATG16L2, ATG2A, ATG2B, ATM, ATOSA, ATOSB, ATP10A, ATP13A2, ATP2A1, ATP2B1, ATP2B4, ATP7A, ATXN1, ATXN7, AURKB, AZIN2, B3GAT3, B3GNT3, B4GALNT1, B4GALNT4, B4GALT2, B4GAT1, BAAT, BAG3, BAHD1, BAIAP2, BATF2, BATF3, BBLN, BBS12, BCAR1, BCAT1, BCDIN3D, BCKDK, BCL2A1, BCL2L11, BCL3, BCL7A, BCL7C, BCR, BDKRB2, BDNF, BICC1, BICD2, BICDL1, BIN1, BIRC6, BKGD, BLOC1S4, BLTP1, BLTP3A, BMF, BMPER, BMPR1B, BMPR2, BNC2, BOK, BOP1, BORCS6, BRAF, BRAT1, BRD9, BRI3BP, BRSK2, BRWD3, BTBD2, BTN3A2, BTNL9, BUB1B, C11orf68, C11orf86, C12orf60, C14orf132, C19orf25, C1GALT1, C1QL1, C1QL4, C1orf116, C1orf216, C21orf91, C2CD2L, C2CD3, C2orf72, C4BPB, C5, C6orf141, C8orf82, CA8, CAB39L, CACNA1G, CACNA2D1, CACNB3, CACNG4, CACNG7, CACTIN, CACYBP, CADM1, CALB2, CAMK2G, CAMKK1, CAMKK2, CAMSAP2, CAMSAP3, CANT1, CAPG, CAPN1, CAPN10, CAPN15, CARD19, CASKIN1, CASTOR1, CASZ1, CBR3, CBX2, CBX5, CBX7, CC2D1A, CCDC102A, CCDC124, CCDC167, CCDC51, CCDC61, CCDC68, CCDC69, CCDC80, CCDC85B, CCDC88B, CCDC9, CCHCR1, CCL20, CCL5, CCNB1, CCNB2, CCNE1, CCNF, CCNG2, CCNO, CCNQ, CCT6B, CD274, CD276, CD44, CD68, CD70, CD82, CDC14A, CDC20, CDC34, CDC42EP2, CDC45, CDC6, CDC73, CDCA2, CDCA3, CDCA4, CDCA5, CDCA7, CDCA7L, CDCA8, CDH17, CDH2, CDH24, CDK17, CDK18, CDK2, CDK5R2, CDK6, CDKL5, CDKN1C, CDKN2D, CDPF1, CEACAM1, CEACAM19, CEACAM6, CEBPD, CENPA, CENPH, CENPU, CEP131, CEP170B, CEP250, CEP41, CEP55, CEP57, CEP72, CERS1, CERS4, CFAP300, CFB, CFH, CGGBP1, CGN, CGREF1, CHAF1A, CHAF1B, CHD4, CHD9, CHIC1, CHIC2, CHM, CHMP6, CHMP7, CHPF, CHPF2, CHRAC1, CHST12, CHST14, CHST2, CHST7, CHTF18, CILK1, CIT, CKAP2L, CKB, CLCN3, CLCN4, CLDN1, CLDN23, CLDN4, CLEC11A, CLGN, CLHC1, CLIP2, CLMB, CLN6, CLOCK, CLP1, CLTCL1, CLTRN, CLUH, CMTM7, CNKSR2, CNN2, CNNM4, CNP, CNPPD1, CNTNAP3B, CNTROB, COBLL1, COL12A1, COL16A1, COL4A1, COL4A3, COL4A4, COL6A1, COL6A2, COLGALT1, COMMD9, COQ8A, CORO2A, CORO6, CORO7, CPA4, CPLANE1, CPM, CPNE2, CPNE7, CPNE8, CPS1, CPSF1, CRABP2, CRAT, CRELD2, CREM, CRLF1, CRMP1, CROCC, CRTC2, CSF1, CST1, CTIF, CTNNBIP1, CTSA, CTSH, CTSV, CUL5, CUL7, CUX2, CXCL1, CXCL2, CXCL3, CXCL8, CXXC1, CXXC5, CYP1B1, CYP2S1, CYP3A5, CYP4F11, CYP4V2, D2HGDH, DAGLA, DAPK1, DAXX, DBN1, DBNDD1, DBT, DCAF10, DCAF15, DCDC1, DCDC2, DCLRE1B, DCPH1, DCTN1, DCTN3, DCTPP1, DCUN1D1, DDAH1, DDX11, DDX39A, DDX54, DDX6, DDX60L, DEDD2, DENND1B, DENND4A, DENND5B, DEPDC7, DET1, DEXI, DGAT2, DGKQ, DGKZ, DGLUCY, DHCR24, DHCR7, DHFR2, DHRS1, DHRS11, DIPK2A, DIRAS1, DISP1, DLL3, DMXL1, DNAAF3, DNAAF5, DNAJB5, DNAJC16, DNAJC25, DNAJC6, DNASE1L1, DNMT1, DNMT3B, DOCK10, DOCK3, DOCK4, DOCK5, DPF1, DPH3, DPH7, DPP3, DPYD, DPYSL3, DPYSL4, DPYSL5, DRAP1, DSC2, DSCC1, DTNBP1, DTWD2, DTX4, DUSP28, DUSP5, DUSP6, DUSP7, DUSP8, DVL1, DYNC2H1, DZIP3, E2F1, E2F7, E4F1, EBF4, EBP, ECSIT, EDEM3, EEF1AKMT1, EEF2K, EEIG1, EFEMP1, EFHC1, EFHD2, EFNA3, EFNB1, EFR3A, EFR3B, EGR1, EHBP1L1, EHD1, EHMT2, EID2B, EIF5A2, ELAC1, ELK4, ELMOD2, ELOVL2, ELOVL7, ELP4, ENDOD1, ENTREP3, EPB41L5, EPC2, EPHX2, EPOP, EPOR, EPS8L1, ERCC4, ERCC6, ERCC6L2, ERF, ERFE, ERI2, ERICH1, ERN1, ESRRA, ETNK2, ETV1, ETV3, EVA1B, EVA1C, EVPL, EXOC3, EXOC6, EXOC6B, EXOG, EXOSC4, EXTL3, EYA4, F12, FA2H, FAAP24, FABP5, FADS2, FADS3, FAH, FAIM, FAM110A, FAM111A, FAM117A, FAM131A, FAM131C, FAM135A, FAM169A, FAM171A2, FAM193B, FAM20C, FAM229A, FAM241A, FAM43A, FAM43B, FAM50B, FAM89B, FANCA, FANCG, FARSA, FASN, FAT4, FBXL15, FBXL16, FBXL17, FBXL19, FBXL6, FBXL8, FBXO27, FBXO28, FBXO32, FBXO33, FBXO36, FBXO41, FBXO42, FBXO8, FBXW10, FCHO1, FEN1, FER, FGA, FGB, FGD4, FGF2, FGFBP3, FGFRL1, FGG, FGL1, FHOD1, FIBCD1, FIGN, FKBP4, FKTN, FLRT3, FLT4, FLYWCH1, FMNL3, FN3KRP, FNDC10, FNDC4, FOSB, FOSL1, FOXC1, FOXD1, FOXF2, FOXM1, FOXQ1, FPGS, FPGT, FRAS1, FRAT2, FRMD8, FRRS1, FRS3, FSBP, FSCN1, FSD1, FUT8, FZD3, FZD6, GABPB2, GAD1, GADD45GIP1, GAL3ST1, GALNT11, GALNT12, GALNT16, GALNT18, GALNT6, GAMT, GAS2L1, GATA2, GATA3, GATB, GATM, GBP3, GBX2, GCAT, GCDH, GCH1, GCSAM, GDPD5, GEN1, GFOD2, GFPT2, GFRA1, GGACT, GGPS1, GIN1, GINS1, GINS2, GIPR, GIT1, GLCCI1, GLI1, GLI4, GLIS3, GLMP, GLP2R, GLRB, GLRX5, GM2A, GMIP, GNAI2, GNAZ, GNG12, GNRH1, GOLGA2, GOLT1A, GOPC, GPC1, GPC6, GPKOW, GPR160, GPR3, GPRC5C, GPRIN1, GPRIN3, GPS2, GPSM1, GRAMD4, GREB1, GRIK5, GRIN2C, GRIN2D, GRK6, GSAP, GSDMD, GSTO1, GTF2H1, GTPBP10, GTPBP3, GTSE1, GUCA1B, GUCD1, GUK1, H2AC25, H2AX, H2BC11, H2BC12, H2BC21, H2BC5, H4C5, HADH, HAGHL, HAP1, HAPLN3, HAS3, HAUS5, HAUS7, HBQ1, HCFC1, HCFC2, HCN2, HCN3, HDAC10, HDAC5, HDAC9, HDGFL2, HDHD5, HDIP1, HECTD2, HEG1, HELZ, HELZ2, HERC5, HES1, HES2, HES6, HES7, HGD, HGS, HIBCH, HIC2, HIP1R, HIVEP1, HJURP, HK1, HLA-F, HLCS, HMG20B, HMGA2, HMGB2, HMGCR, HMOX1, HOMER1, HOMER2, HOMER3, HORMAD1, HOXB8, HPCAL1, HPS6, HRAS, HRK, HROB, HS2ST1, HS3ST3B1, HS3ST6, HS6ST1, HSD3B7, HSPA1A, HSPA1B, HSPA2, HSPA8, HSPB1, HYAL2, ICAM3, ID1, IDH2, IDNK, IER2, IER3, IER5L, IFFO2, IFI6, IFIT3, IFIT5, IFITM10, IFT88, IGFBP1, IGFBP2, IGFBP6, IGSF8, IL11, IL12A, IL1R1, IL20RB, IMPA2, IMPDH1, INCENP, INF2, ING1, ING2, INPP5E, INSIG1, INSL4, INTS6, INTU, IPMK, IPO13, IQGAP3, IRAK2, IRF1, IRF7, IRF9, IRX2, IRX3, ISG15, ISL2, ISOC2, ITGA11, ITGA5, ITGB3, ITGB4, ITGB6, ITPR2, ITPRIP, JADE1, JAG2, JAK3, JARID2, JAZF1, JHY, JPH3, JRK, JUND, KANK2, KANK3, KAT2A, KAT2B, KAZALD1, KAZN, KCNF1, KCNK6, KCNMA1, KCNN4, KCNS3, KCTD17, KCTD2, KDM2B, KHK, KIAA0319, KIAA0930, KIAA1143, KIAA1549L, KIAA2013, KIDINS220, KIF14, KIF15, KIF18A, KIF20A, KIF21B, KIF22, KIF3C, KIF4A, KIFC1, KIFC2, KLF11, KLF12, KLF16, KLHDC4, KLHDC7A, KLHL17, KLHL20, KLHL21, KLHL4, KLRG2, KMT2C, KMT5C, KNSTRN, KRABD5, KRAS, KRCC1, KREMEN1, KREMEN2, KRT19, KRT4, KRT80, KYAT1, KYAT3, L1CAM, LACTB2, LATS2, LBH, LCLAT1, LCOR, LDLR, LDLRAP1, LGALS3BP, LGR4, LGSN, LHX8, LIG1, LIG4, LIMK1, LIN7A, LIN7B, LINGO1, LIPH, LLGL2, LMBRD2, LMF2, LMLN, LMNB1, LMNB2, LNPEP, LNX2, LOC728392, LONRF1, LPAR1, LPCAT4, LPIN3, LPP, LRCH3, LRCH4, LRFN1, LRFN3, LRFN4, LRP1, LRP3, LRP8, LRRC20, LRRC37A3, LRRC8A, LRRC8C, LRRK2, LRWD1, LSS, LY6G5B, LYAR, LZTS2, LZTS3, MAD1L1, MAD2L1, MAGED1, MAGEE1, MAN1A2, MAN1B1, MAN2B2, MANEAL, MAP1S, MAP2, MAP3K1, MAP3K2, MAP3K8, MAP4K2, MAP9, MAPK11, MAPK12, MAPK1IP1L, MAPK3, MAPK7, MAPK8IP1, MAPK8IP2, MAPKBP1, MAPT, MARCKSL1, MARK4, MARVELD1, MARVELD2, MAST1, MATCAP2, MATN3, MBLAC2, MBOAT2, MBP, MBTPS2, MCM2, MCM3, MCM4, MCM5, MCM7, MCOLN1, MCRIP1, MCRIP2, MDN1, MED13, MED25, MED26, MED9, MEGF6, MELTF, MEN1, METRN, METRNL, METTL26, METTL27, MEX3A, MEX3B, MEX3D, MFAP3, MFSD2A, MGA, MGAT4B, MGAT5, MIA2, MIB2, MICA, MICAL1, MICB, MIDEAS, MIER3, MIGA2, MIIP, MIS12, MIS18A, MITF, MKI67, MKRN3, MLKL, MLLT3, MMP15, MMP17, MMP2, MMP28, MMP7, MN1, MNX1, MOB2, MOB3B, MOB3C, MOK, MON1A, MOSPD2, MOSPD3, MPDZ, MPG, MPP1, MPP2, MPP3, MPST, MPZL3, MR1, MRGBP, MRI1, MROH1, MRPL1, MRPL23, MRPS2, MRPS26, MRTFA, MRTFB, MSX1, MTMR4, MTMR6, MTO1, MTURN, MVD, MVK, MXD4, MXRA8, MYBL2, MYD88, MYH14, MYO9A, MYO9B, MYPN, MYPOP, N4BP2, NAB2, NAGPA, NALF2, NARF, NBEA, NBEAL1, NBEAL2, NBL1, NBPF3, NCAPG2, NCBP2AS2, NCOA2, NCOA5, NDE1, NDRG1, NDRG4, NDUFB10, NEBL, NECAB3, NECTIN1, NECTIN4, NEDD4L, NEFL, NEIL2, NEK2, NEK7, NELFA, NELFB, NEURL1B, NEURL3, NEXN, NFATC1, NFE2L3, NFIA, NFIB, NFKBIA, NFKBIE, NFKBIL1, NFKBIZ, NFYB, NGEF, NHERF1, NHERF2, NHLRC2, NHS, NIBAN1, NIBAN2, NIN, NKX2-1, NKX2-5, NKX2-8, NMB, NMNAT2, NOA1, NOD1, NOL12, NOL3, NOL4L, NOL7, NOP53, NOSIP, NOTCH1, NOTCH3, NR0B1, NR1D2, NR2F6, NR4A3, NRARP, NRBP2, NRGN, NRIP3, NRP2, NRXN3, NSD1, NSDHL, NSMF, NSUN6, NT5DC2, NT5M, NTHL1, NTN1, NTNG2, NTS, NUCB1, NUDT12, NUDT18, NUDT22, NUDT8, NUF2, NUMBL, NUP62CL, NXPH4, OAF, OARD1, OAS1, OAS3, OCEL1, OCLN, OGFR, OLFM1, OLFML2A, OPLAH, ORAI1, ORAI3, ORC6, OSBPL3, OSBPL5, OSBPL7, OSR1, OSTM1, OTUB2, OTUD1, OTX1, OXTR, P2RY1, P2RY6, P3H1, P3H2, P3H3, PABIR1, PABPC4, PADI2, PAFAH1B3, PAFAH2, PAK2, PALD1, PALM, PANK4, PANX2, PAQR4, PARD3B, PARP11, PARP14, PASK, PATJ, PBK, PBXIP1, PCF11, PCLAF, PCOLCE, PCSK1N, PCSK7, PCYT2, PDCD2L, PDE10A, PDE1C, PDE3A, PDE4D, PDGFA, PDGFC, PDIA5, PDK1, PDLIM7, PDP1, PDXP, PDZD4, PEAK1, PEAR1, PEMT, PER2, PER3, PEX11G, PEX13, PEX3, PGF, PGGHG, PGGT1B, PGP, PHACTR2, PHETA1, PHF13, PHF20L1, PHF6, PHLDA2, PHRF1, PIAS4, PIERCE1, PIEZO1, PIGA, PIK3C2B, PIK3CD, PIK3IP1, PIK3R2, PIM2, PIM3, PIMREG, PIP5K1C, PITPNM1, PITX1, PKDCC, PKMYT1, PKN2, PKN3, PKP2, PLA2G15, PLAC8, PLAU, PLAUR, PLCB1, PLCB3, PLCB4, PLCD1, PLD1, PLD2, PLD6, PLEKHH2, PLEKHH3, PLEKHO1, PLEKHO2, PLIN3, PLK1, PLK3, PLOD1, PLPPR3, PLRG1, PLS1, PLSCR3, PLSCR4, PLXNA3, PLXNB3, PLXND1, PML, PMPCA, PNKD, PNPLA4, POC1A, PODXL, PODXL2, POFUT4, POLD1, POLG, POLI, POLK, POLR3E, POLR3G, POLRMT, POMGNT1, POMGNT2, PORCN, PPARGC1B, PPCDC, PPFIA3, PPFIBP2, PPIF, PPIH, PPM1F, PPM1M, PPP1R10, PPP1R12C, PPP1R14A, PPP1R18, PPP1R1C, PPP1R26, PPP1R3E, PPP1R3F, PPP1R9A, PPP2R5D, PPP3CB, PPP6C, PRDM1, PRDM10, PRDM4, PREPL, PREX1, PRICKLE1, PRICKLE2, PRIM2, PRKAA1, PRKAA2, PRKACB, PRKAR2B, PRKCQ, PRKD2, PRMT2IP, PRMT7, PROCA1, PRPS2, PRR5, PRSS16, PRX, PRXL2B, PSG4, PSMB6, PSMG3, PSRC1, PTAR1, PTCH1, PTDSS1, PTDSS2, PTGES, PTGES2, PTK6, PTPDC1, PTPN18, PTPN6, PTPRG, PTPRK, PTPRS, PTRH1, PTTG1, PUS7L, PWWP2B, PYGO1, PYM1, QPCTL, QRSL1, QTGAL, RAB11FIP2, RAB11FIP4, RAB23, RAB27B, RAB30, RAB37, RAB39B, RAB3D, RAB3GAP2, RAB3IL1, RAB3IP, RAB40B, RAB40C, RABEP2, RABL3, RAC3, RALGDS, RAPGEF6, RASA3, RASA4, RASAL2, RASD2, RASGEF1A, RASSF10, RASSF4, RASSF6, RASSF7, RASSF9, RB1, RBM14, RBM19, RBM38, RBM41, RBMS2, RBMS3, RCAN1, RCC1, RCHY1, RDH13, REEP4, REEP6, RELT, RETREG2, REV3L, RFC2, RFESD, RFK, RFTN1, RFX3, RGL1, RGL2, RGS10, RGS12, RGS19, RGS3, RHBDF1, RHBDL1, RHEBL1, RHOBTB3, RHOT2, RHOU, RHPN1, RIF1, RILP, RILPL2, RIMOC1, RIN1, RIOX1, RIPK4, RIPOR1, RMI2, RNASEH2A, RNASET2, RNF126, RNF157, RNF168, RNF19B, RNF208, RNF215, RNF31, RNPEPL1, ROCK2, ROR1, RP9, RPF2, RPP14, RPP25, RPS6KA6, RPUSD1, RPUSD2, RPUSD3, RPUSD4, RRM2, RRP1, RRP9, RSPO3, RSRP1, RTEL1, RTL8C, RTN2, RTN4R, RTN4RL1, RUNX1, S1PR2, SAC3D1, SACK1D, SAMD1, SART1, SBSN, SCAND1, SCARA3, SCEL, SCG5, SCN1B, SCN9A, SCNN1D, SCO2, SCRN2, SCRN3, SCYL2, SDC3, SDC4, SDF2L1, SDHAF1, SEC14L2, SEC14L4, SELENOP, SELENOW, SEMA3A, SEMA3B, SEMA3E, SEMA4B, SEMA4F, SEMA7A, SEPSECS, SERPINF2, SFN, SFR1, SFRP1, SFXN3, SGO1, SGSH, SGSM2, SH2B1, SH2B2, SH2B3, SH3BP2, SH3GLB2, SH3TC1, SH3YL1, SHANK2, SHANK3, SHC2, SHCBP1, SHFL, SHISA4, SHOC2, SHPK, SHROOM1, SIGMAR1, SIKE1, SIN3B, SIPA1, SIRT6, SIRT7, SIX1, SKA2, SKIL, SLBP, SLC10A3, SLC10A7, SLC12A9, SLC16A13, SLC16A2, SLC16A3, SLC16A7, SLC17A7, SLC19A1, SLC1A1, SLC1A4, SLC22A17, SLC25A1, SLC25A10, SLC25A19, SLC25A22, SLC25A28, SLC25A29, SLC25A37, SLC26A2, SLC27A1, SLC29A2, SLC29A4, SLC2A13, SLC2A4RG, SLC2A6, SLC30A3, SLC30A6, SLC35D1, SLC35E4, SLC36A4, SLC37A1, SLC38A1, SLC38A9, SLC39A3, SLC40A1, SLC41A2, SLC44A2, SLC44A5, SLC45A3, SLC45A4, SLC4A11, SLC4A3, SLC6A15, SLC6A6, SLC6A8, SLC6A9, SLC7A1, SLC7A2, SLC8B1, SLCO1B3, SLFNL1, SLITRK6, SLPI, SLX9, SMARCAD1, SMARCD2, SMIM13, SMIM29, SMIM8, SMO, SMTN, SNAI1, SNAI2, SNAPC2, SNAPC4, SNCG, SNPH, SNRNP25, SNTA1, SNX16, SNX33, SOBP, SOCS3, SOCS4, SOD2, SOS2, SOWAHC, SOX13, SOX9, SP100, SP4, SP6, SPACA6, SPAG1, SPAG5, SPAG7, SPATA17, SPATA18, SPATA2, SPEG, SPG7, SPHK1, SPINDOC, SPIRE1, SPIRE2, SPP1, SPRTN, SPRY2, SPRY4, SPRYD4, SPRYD7, SPSB3, SPTBN4, SPX, SQLE, SRD5A3, SREK1, SREK1IP1, SRFBP1, SRGAP1, SRGAP2, SRM, SRPX, SRPX2, SRRM3, SRRT, SRSF2, SSBP4, SSH3, ST3GAL4, ST6GAL1, ST6GAL2, ST6GALNAC4, ST6GALNAC6, STAC, STAG1, STARD13, STC1, STEAP3, STK10, STK11, STK32A, STK32C, STK38, STMN1, STRA6, STRIP2, STX10, STX17, STX1B, STX4, STXBP4, STXBP5, STXBP6, SULT2B1, SUV39H1, SVEP1, SYNE1, SYNGR1, SYNJ1, SYNPO2, SYP, SYT1, SYT13, SYTL2, TACC3, TAF2, TAF9B, TAPT1, TARBP1, TASOR, TATDN2, TBC1D10A, TBC1D10B, TBC1D19, TBC1D2, TBCB, TBCD, TBCEL, TBL3, TBX1, TBX2, TBX3, TCEAL3, TCF12, TCF3, TCF7, TCF7L1, TCFL5, TCIRG1, TEAD1, TEDC1, TEDC2, TEP1, TEPSIN, TET2, TFAP2A, TFAP2C, TFAP4, TGFB1, TGFBR1, THAP4, THBD, THEM6, THOP1, THSD1, THSD7A, TICAM1, TIGAR, TIGD2, TIMELESS, TINCR, TIPE1, TJP1, TK1, TLCD4, TLE3, TLNRD1, TM4SF18, TM4SF19, TM4SF20, TM4SF4, TMC6, TMC7, TMCC2, TMCO6, TMED5, TMEM102, TMEM106B, TMEM121, TMEM132A, TMEM135, TMEM139, TMEM140, TMEM145, TMEM151A, TMEM158, TMEM160, TMEM168, TMEM184A, TMEM192, TMEM201, TMEM209, TMEM220, TMEM39B, TMEM45A, TMEM47, TMEM53, TMEM63B, TMEM67, TMEM74B, TMEM8B, TMEM92, TMT1B, TMTC3, TMX3, TNFAIP3, TNFRSF11A, TNFRSF9, TNFSF9, TNIP1, TNIP2, TNK2, TNKS, TNRC6C, TONSL, TOP1MT, TOR4A, TOX2, TPBG, TPCN1, TPGS1, TPPP, TPRN, TPST2, TRABD, TRADD, TRAIP, TRAPPC6B, TRAPPC8, TRIB1, TRIM11, TRIM21, TRIM52, TRIM8, TRIOBP, TRIP11, TRIP13, TRMT10A, TRMT13, TROAP, TRPM4, TRPT1, TSC22D4, TSEN54, TSLIG1, TSLIG3A, TSPAN5, TSPAN7, TSPAN9, TSPO, TSPYL2, TSR3, TSSK3, TSTD2, TTC33, TTLL7, TUB, TUBB3, TUG1, TWF2, TWIST1, TXNDC9, TYRO3, UAP1L1, UBAC1, UBALD2, UBE2L6, UBE2T, UBE2W, UBL3, UBL7, UBLCP1, UBR1, UBR3, UBTD1, UBXN1, UBXN2B, UCKL1, UCN2, UGGT2, ULBP1, UMAD1, UNC119, UNC93B1, UNG, UNKL, UROD, USH1C, USP2, USP35, USP5, UTP14C, UTP23, UTRN, VAMP1, VASH1, VAV1, VAV2, VDR, VEGFC, VGLL3, VLDLR, VMA22, VPS13A, VPS13B, VPS13C, VPS37B, VPS50, VPS51, VSIG10L, VSIR, VTI1A, VWA1, WASF3, WASHC4, WDFY3, WDR17, WDR4, WDR55, WDR62, WDR72, WDR81, WDR90, WFS1, WIPF1, WNK2, WNT10B, WNT7B, WNT9A, WWC2, WWC3, XAB2, XDH, XRN1, XYLT2, YAE1, YIF1A, YJU2, YPEL2, ZBED8L, ZBTB20, ZBTB21, ZBTB34, ZC2HC1A, ZC3H12A, ZC3H6, ZC3H7A, ZCCHC24, ZDBF2, ZDHHC12, ZDHHC18, ZDHHC21, ZDHHC8, ZFHX4, ZFP30, ZFP36, ZFP36L2, ZFP37, ZFP64, ZFYVE16, ZFYVE19, ZFYVE21, ZFYVE27, ZHX1, ZIC2, ZKSCAN1, ZKSCAN8, ZMIZ2, ZMYM1, ZMYM2, ZMYM4, ZMYM5, ZNF136, ZNF148, ZNF155, ZNF180, ZNF181, ZNF189, ZNF19, ZNF205, ZNF212, ZNF221, ZNF225, ZNF229, ZNF230, ZNF260, ZNF264, ZNF267, ZNF268, ZNF280A, ZNF285, ZNF296, ZNF331, ZNF341, ZNF367, ZNF37A, ZNF383, ZNF394, ZNF41, ZNF414, ZNF425, ZNF451, ZNF467, ZNF470, ZNF480, ZNF488, ZNF500, ZNF502, ZNF503, ZNF510, ZNF512, ZNF518A, ZNF518B, ZNF532, ZNF544, ZNF548, ZNF549, ZNF558, ZNF561, ZNF569, ZNF57, ZNF574, ZNF579, ZNF581, ZNF585B, ZNF587B, ZNF594, ZNF598, ZNF605, ZNF606, ZNF608, ZNF615, ZNF616, ZNF621, ZNF624, ZNF628, ZNF638, ZNF668, ZNF674, ZNF692, ZNF697, ZNF699, ZNF703, ZNF704, ZNF71, ZNF710, ZNF711, ZNF74, ZNF75A, ZNF75D, ZNF770, ZNF771, ZNF772, ZNF773, ZNF775, ZNF776, ZNF780A, ZNF780B, ZNF783, ZNF789, ZNF791, ZNF800, ZNF81, ZNF823, ZNF92, ZNRD2, ZSCAN12, ZSCAN30, ZWINT
Column: JCMM-23-6193-s001.xlsx-Sheet1-Table_S5_List_of_the_2_178_differentially_expressed_genes_were_examined_by_RNA-seq
Caption: were identified, with 1464 (67.2%) up‐regulated and 714 (32.8%) down‐regulated (Figure 2A and Table **S5**)  Click here for additional data file

Paper: PMC6714142 (part 1 of 2)
